Gene lists read by software from the paper's tables and supplementary files (Rummagene). Names were converted to human gene symbols, whatever the organism studied; row order is not kept.

Genes (30): AGPAT4, AP2A2, ATN1, BRSK2, CCSER1, CDCA3, CMIP, CSMD1, DUSP8, GNB3, GTF2I, GTF2IRD1, HRAS, IGF2R, LPCAT3, LSP1, MAP3K4, MOB2, MTHFD1L, MYH8, PTDSS2, SORCS2, SPARCL1, SPP1, SYT8, TALDO1, TNNI2, TRAK1, TSPAN4, ULK4
Column: animals-14-01983.nxml-Table_1-Gene

Paper: PMC11240668
